Paper: PMC3882224
Gene lists read by software from the paper's tables and supplementary files (Rummagene). Names were converted to human gene symbols, whatever the organism studied; row order is not kept.

Column: pone.0084488.s002.xlsx-Table_S1-Unnamed_2
Caption: 418 proteins in platelets. All phospho-tyrosine/serine/threonine peptides identified are listed in Table S1 in **File S2**  Table S1. Identification and quantitation of protein phosphorylation sites from platelets activated with KODA and thrombin using enrichment of phosphopeptides. Table S2. Number of copies and rank of phosphorylated proteins detected in this study. Table S3. Complete list of KEGG pathways enriched in the list of phosphoproteins modulated by KODA and thrombin in platelets. Table S4. Complete list of GO-terms enriched in the list of phosphoproteins modulated by KODA and thrombin in platelets. Table S5. Prediction of kinases responsible for KODA- and Thrombin-induced protein phosphorylation. Table S6. List of shared phosphoryaltion sites described in Table S1 and Burkhart, J.M. et al. Blood. 120: e73-82, 2012.(XLSX)  Click here for additional data file
Genes (415): SMAD1, DOK2, EIF3CL, ENO3, PDPK1, DOCK10, MYL12B, LY6G6F, ASAP2, SLC2A3, RHBDF2, FCER1G, PTPRA, MTMR12, RGS10, SYK, C1orf116, CUL4A, SEPTIN4, UBE2O, PIK3R6, ARHGAP45, IRAG1, RTN1, PRUNE1, PRKAR1A, GFPT1, TPI1, CPSF7, SRC, SMIM1, CRACD, TUBA1B, MYH9, FHOD1, SPN, STK10, CNST, LGALSL, TPD52L2, PRRC2A, PAK2, SYTL4, EDC4, TMEM63A, RAP1GAP2, NIBAN1, VPS41, PTPRJ, CCNY, STK4, PTK2, TMEM40, TDRP, SYAP1, PTPN12, STRN3, ABLIM3, MAVS, CANX, DENND2C, SUCO, DTD1, PRKAB2, NRBP1, EPS15L1, ADD3, GP1BB, DYNC1LI1, TMX1, CPT2, PLA2G4A, HSP90AA1, RHBDL1, HMCN1, ZYX, MTFR1L, SKAP2, RIPOR2, SLC9A9, RTN4, FLNA, HSPB1, ARAP1, PSMA3, P2RX1, SELP, SNTB1, AFAP1, GIT1, PPBP, EBAG9, G3BP1, TEC, FEZ2, STRN4, HTT, VSIR, TAB1, USP24, PURA, ARHGAP15, PANX1, SPAST, LRRFIP2, KLC1, PRKG1, TSC22D3, PDLIM7, ESYT2, HBB, ARHGEF6, FAM86B2, SGPP1, ABLIM1, EIF4G2, SEC22B, WDR44, PIP4P2, PKN1, TBC1D10B, VPS13A, SMTN, EHBP1, SLC2A12, ABI1, EIF3B, F2RL3, SNAP23, GGA1, PRPF31, NHERF1, ARHGAP18, TWF2, NBEA, ENSA, PRAME, GRK5, UBN1, TGFB1I1, USP15, PITPNM2, GCSAML, PI4KA, MYLK, SAMD14, RETREG2, TOM1L1, TAF11, H1-3, ARHGAP35, GSDMD, FYB1, CTTN, DBNL, PRP4K, DOK1, VPS4B, MAP4, MTBP, ZNF334, MYO18A, FGD3, ARFGEF2, PCBP1, IQGAP2, SHC1, LIMD1, ZFAND2B, EPN1, NBEAL2, DBN1, SYNRG, TSC22D4, GSK3A, ZNRF2, STK24, DAB2, KALRN, OSTF1, KSR1, TMSB4X, DAPP1, DENND4A, HECTD1, TCP1, FERMT3, ACTN1, FGA, PTPN11, FKBP15, SLAIN2, DMTN, POTEE, INF2, SSBP1, CASS4, GP1BA, LRRFIP1, MINK1, FES, AAK1, PTK2B, TBXA2R, CRKL, WASF2, ARHGEF7, TLN1, RIPOR3, FRMD4B, INPPL1, ATL1, RGCC, SPAG9, EPHA3, PDLIM1, LAT, PEAR1, ADD1, C2CD2L, CCM2, TREML1, SLC9A1, EIF4G1, CEP170, ENPP5, CAVIN2, ABI2, TTC7B, DOCK5, EVL, ACTG1, SH3KBP1, TPM3, KPNA3, CAP1, DENND4C, CBL, PRKCG, WAS, ARRB1, FYN, PTPN7, KNG1, ITSN2, ITPRID2, F5, HS1BP3, ACSS2, PTGES3, RCAN1, NRDC, ADCY6, ANKS1A, SPTBN1, STAT3, NEXN, LARP1, PTPN6, SCAMP3, ACTA2, TNIK, M6PR, G6PD, LSM14A, RIPK1, LAT2, MFF, EIF4ENIF1, INPP5D, PRKCB, PGM1, HCFC1, MAPK1, JCAD, RCSD1, TTLL12, MPP1, KCNJ6, TJP2, RASGRP2, CLEC2L, PGK1, PRKCA, ALDOA, TRIP10, TNK2, DYNC1H1, GAS2L1, BTK, NAP1L4, PAG1, TTN, CSRP1, IRS2, EPS15, ARHGAP1, MADD, WIPF1, ZNF185, ITGB1, EMD, ARHGEF2, ATP8A1, ATP2A2, ARHGAP6, RANBP1, BRAF, PPP1R2, ATP11B, PRKAR2B, PGRMC1, PDE3A, DBI, PEAK1, UNC13D, MINDY1, PEA15, IRF3, RMDN3, TRPC6, LIMA1, CDC42BPB, EEF1B2, TMOD3, TNS1, PHLDB3, STRIP2, ERBIN, VPS37B, PDHA1, BNIP2, TMEM87B, NCK2, TBC1D15, F2R, PRKCD, STRIP1, LYN, CD226, PPP1R14A, ARCN1, PRKACB, MAPK3, PGRMC2, TAGLN2, VIPAS39, GAPVD1, VASP, ARFGEF1, DNM1L, TJAP1, CASKIN2, PTTG1IP, CFL1, ASAP1, BET1L, MAPK14, TMCC2, SVIL, CORO1C, LSP1, CLIP1, EIF4G3, DOK3, APPL1, SLK, DRC11L, C2CD5, CLASP2, PPP1R12A, PRKCQ, CALM2, PLEK, MIGA2, ZDHHC5, TRAFD1, PPP1R9B, WDR1, MEGF8, SEPTIN5, STIM1, ABCC4, TAOK1, SCARF1, BIN2, CD84, RAB7A, ITGB3, AMPD2, MYCT1, DNAJC5, PLEKHO2, FN1, PDIA6, OPHN1, PLEC, RAB12, MAP4K2, CAPZB, PLCG2, HPS4, USP8, F11R, DST, GCN1, ABCF1, UBL7, VAMP4, SKIC2, PARVB, BICD2, TC2N, OSBP, NCK1

Column: pone.0084488.s002.xlsx-Table_S6-Unnamed_3
Genes (177): RAB7A, EPS15L1, UBL7, ABI1, STIM1, MYL9, ATP11B, TMCC2, ARHGEF7, ACSS2, FKBP15, MAP4, ASAP2, MTMR12, FLNA, MYCT1, TRPC6, TMEM87B, SKIC2, PGM1, LAT, F5, DTD1, EVL, EBAG9, MAPK14, TJP2, LRRFIP2, HSP90AA1, TMOD3, CD226, ITPRID2, MAP4K2, KALRN, SLAIN2, EIF3C, IQGAP2, ZDHHC5, STK10, TGFB1I1, MTFR1L, EIF4G1, PGK1, PRKACB, RGS10, GP1BB, RTN1, LYN, FYB1, SLC2A3, CAPZB, DBNL, PDHA1, SYAP1, TNS1, IRS2, SYNRG, PTPN7, NEXN, PEA15, PLEK, RTN4, DBN1, EEF1B2, RASGRP2, EIF4G3, LGALSL, FERMT3, RAP1GAP2, MYH9, ASAP1, WDR44, NRBP1, EIF4G2, CSRP1, TBXA2R, CLASP2, PAK2, ZYX, VAMP4, HS1BP3, RGCC, KPNA3, ZNRF2, JCAD, ABLIM3, BICD2, PPP1R14A, EPS15, ALDOA, RAB12, INPP5D, PITPNM2, CASS4, LIMA1, BET1L, PRKCA, IRAG1, OPHN1, ARHGAP1, FHOD1, BIN2, TC2N, TMEM40, SMTN, PPP1R9B, ABCC4, STRIP1, PTPRJ, CAP1, RMDN3, ATP2A2, NHERF1, SNTB1, PPP1R12A, SEC22B, KNG1, PIK3R6, PDE3A, SAMD14, PTGES3, PPBP, CANX, PLA2G4A, TPD52L2, ABLIM1, TAGLN2, CAVIN2, PRKAR1A, RETREG2, TLN1, GRK5, PRKCQ, WAS, ZNF185, TNIK, GSK3A, NBEAL2, DNM1L, NRDC, C2CD5, HSPB1, MAVS, CTTN, TRIP10, SPN, ARFGEF1, SH3KBP1, PTPN12, DAB2, WIPF1, PEAR1, ADD3, ATL1, PDLIM1, SLC9A1, SCARF1, TMX1, DMTN, PGRMC1, ARHGAP6, PSMA3, BNIP2, TJAP1, NCK1, ADCY6, ARHGEF6, SRC, TBC1D10B, F11R, INF2, CCNY, ANKS1A, PGRMC2, NCK2, ARHGAP45, ENO1
